Paper: PMC9314400 (part 3 of 19)
Source: Rummagene, which extracts columns of genes from supplementary tables. Genes are given as human symbols even where the study used another organism, and not in the table's order.

Column: 41467_2022_31950_MOESM11_ESM.csv--Unnamed_0
Caption: the fibroblast dataset from 9 different studies including heart12, skeletal muscle13, colon14, liver15, kidney16, skin17,1**8**  Supplementary Dataset 8
Genes (2013): A2M, A4GALT, ABCA10, ABCA6, ABCA8, ABCA9, ABCC9, ABHD14A, ABHD14B, ABHD2, ABI2, ABI3BP, ABLIM1, ACAN, ACAP2, ACKR3, ACOX1, ACTA2, ACTB, ACTG1, ACTG2, ACTN1, ACTN4, ACTR10, ACTR1A, ACVRL1, ADA, ADAM12, ADAM33, ADAMTS1, ADAMTS5, ADAMTSL4, ADCY2, ADCY3, ADD1, ADD3, ADGRA2, ADGRD1, ADGRL3, ADH1B, ADH1C, ADH5, ADI1, ADIRF, ADISSP, ADM, ADSS2, AEBP1, AFAP1, AFAP1L2, AFDN, AGL, AGT, AGTRAP, AHCYL2, AHDC1, AHI1, AHNAK, AHNAK2, AHR, AIG1, AK1, AKAP11, AKAP12, AKAP13, AKR1A1, AKR1C1, AKR1C2, AKR1C3, AKR7A2, ALCAM, ALDH1A1, ALDH1A3, ALDH2, ALDOA, ALKAL2, AMD1, AMOTL1, ANAPC11, ANAPC7, ANG, ANGPT1, ANGPT2, ANGPT4, ANGPTL1, ANGPTL2, ANGPTL4, ANGPTL5, ANGPTL7, ANK2, ANKH, ANKRD11, ANKRD28, ANKRD29, ANKRD35, ANKRD44, ANO6, ANPEP, ANTXR1, ANTXR2, ANXA1, ANXA2, ANXA4, ANXA5, ANXA6, ANXA7, AOC3, AOPEP, AOX1, AP2B1, APLP2, APOC1, APOD, APOE, APOL6, AQP1, AQP3, AR, ARF3, ARF4, ARF5, ARHGAP10, ARHGAP18, ARHGAP20, ARHGAP21, ARHGAP28, ARHGAP29, ARHGAP32, ARHGAP42, ARHGAP6, ARHGDIB, ARHGEF25, ARHGEF28, ARID5B, ARL4A, ARL6IP1, ARL6IP5, ARL8B, ARPC1B, ARPC2, ARPC3, ARPC5, ARRB1, ARRDC3, ASAP2, ASH1L, ASPN, ASS1, ATF3, ATL3, ATOX1, ATP1A1, ATP1A2, ATP1B1, ATP2A2, ATP2B1, ATP5F1E, ATP6V0B, ATP6V0D1, ATP6V0E1, ATP6V1F, ATP8B2, AVPI1, AXL, B3GLCT, BACE2, BAG2, BAMBI, BASP1, BAX, BAZ2A, BBLN, BBX, BCL2, BCL6, BCR, BDH2, BEND5, BEX2, BEX4, BGN, BHLHE40, BHLHE41, BICC1, BIN1, BIRC3, BLOC1S4, BLVRB, BMERB1, BMP4, BMP5, BMP7, BMP8B, BMPER, BMPR1B, BNC2, BNIP3L, BOC, BOD1, BOD1L1, BPTF, BRD2, BRD4, BRI3, BST2, BTBD3, BTG1, BTG2, C11orf96, C12orf75, C12orf76, C14orf119, C14orf132, C16orf89, C17orf58, C1QTNF1, C1QTNF2, C1QTNF3, C1QTNF7, C1R, C1S, C1orf122, C1orf21, C1orf54, C2, C3, CA12, CA3, CAB39L, CACHD1, CACNA1A, CADM1, CADM2, CALCRL, CALD1, CALHM2, CALM1, CALM2, CALU, CAMK1D, CAMK2D, CAMK2N1, CAPG, CAPN2, CAPN6, CARD19, CARHSP1, CAST, CAT, CAV1, CAV2, CAVIN1, CAVIN2, CBLB, CBR1, CBR3, CC2D1A, CC2D2A, CCDC102B, CCDC3, CCDC50, CCDC69, CCDC80, CCDC82, CCDC85B, CCL2, CCN1, CCN2, CCN5, CCN6, CCND1, CCND2, CCNDBP1, CCNG2, CCNL1, CCNY, CCPG1, CCR10, CCSER2, CD109, CD151, CD248, CD276, CD302, CD320, CD34, CD44, CD55, CD59, CD63, CD74, CD79B, CD81, CD82, CD8B, CD9, CD99, CDA, CDC26, CDC42EP4, CDC42EP5, CDH11, CDH13, CDH19, CDH3, CDIPT, CDK19, CDK6, CDKN1C, CDKN2A, CDO1, CEBPA, CEBPD, CELF2, CEP126, CEP290, CEP350, CERCAM, CES1, CFD, CFH, CGNL1, CHAD, CHCHD10, CHD4, CHD9, CHI3L2, CHN1, CHPF, CHRDL1, CHST7, CIB1, CIDEC, CILP, CILP2, CIMAP1B, CIRBP, CITED1, CIZ1, CKB, CKLF, CKS1B, CLDN1, CLEC11A, CLEC14A, CLEC2B, CLEC3B, CLIC1, CLIC3, CLIC4, CLIP1, CLMP, CLTB, CLU, CLVS2, CMKLR1, CMTM3, CNN1, CNN2, CNN3, CNPY4, CNRIP1, CNTFR, CNTN1, CNTN4, COCH, COL11A1, COL12A1, COL14A1, COL15A1, COL16A1, COL18A1, COL1A1, COL1A2, COL21A1, COL24A1, COL28A1, COL3A1, COL4A1, COL4A2, COL4A4, COL4A5, COL5A1, COL5A2, COL5A3, COL6A1, COL6A2, COL6A3, COL8A1, COL8A2, COL9A3, COLEC12, COLGALT2, COMP, COMT, COPE, COPRS, COPZ2, COX6C, COX7A2, COX8A, COXFA4, CPAMD8, CPE, CPED1, CPNE3, CPQ, CPVL, CPXM2, CRABP1, CRABP2, CREB3L2, CREB5, CREG1, CRIM1, CRIP1, CRIP2, CRISPLD1, CRISPLD2, CRLF1, CRTAC1, CRTAP, CRYAB, CRYBG3, CSF1, CSGALNACT1, CSPG4, CSRP1, CSRP2, CST3, CSTB, CTBP2, CTDSPL, CTHRC1, CTSA, CTSB, CTSD, CTSH, CTSK, CTSL, CTSZ, CTTN, CUTA, CUTC, CX3CL1, CXCL12, CXCL14, CXXC5, CYB5A, CYB5R3, CYBA, CYBRD1, CYGB, CYP1B1, CYP26B1, CYP4B1, CYSTM1, CYTL1, CZIB, DAAM1, DAAM2, DAB2, DACT1, DAD1, DBI, DBN1, DCBLD2, DCHS1, DCN, DCXR, DDAH2, DDIT4, DDIT4L, DDOST, DDR2, DDX5, DEFB1, DEK, DENND2A, DES, DESI2, DGCR6L, DHRS3, DIAPH2, DIO2, DIRAS3, DISP1, DIXDC1, DKK3, DLGAP4, DLL1, DLX5, DMKN, DNAJA1, DNAJC1, DNAJC2, DNM1, DOCK9, DPP4, DPP7, DPT, DPYD, DPYSL2, DPYSL3, DRAM1, DSE, DSEL, DST, DUSP1, DUSP6, DYNC1LI2, DYNC2I2, DYNLL1, DYNLRB1, DYNLT1, DYNLT3, EBF1, EBF2, EBPL, ECE1, ECHDC2, ECHS1, ECM1, ECM2, ECRG4, EDF1, EDIL3, EDNRA, EEA1, EEF1B2, EEF1D, EFEMP1, EFHD1, EFNA1, EFNA5, EFNB1, EFNB2, EGFL7, EGFLAM, EGFR, EGR1, EGR3, EHBP1, EHBP1L1, EHD2, EIF3F, EIF4A1, EIF4A2, EIF4B, EIF4EBP2, EIF5, ELANE, ELK3, ELL2, ELMO1, ELN, ELOB, ELOVL1, EMCN, EMILIN3, EMP1, EMP2, EMP3, EN1, ENAH, ENC1, ENDOD1, ENG, ENO1, ENPEP, ENPP1, ENPP5, ENTPD2, EPAS1, EPB41L2, EPCIP, EPHA3, EPHB6, EPHX1, EPS8, EPS8L2, ERAP2, ERGIC1, ERGIC3, ERP29, ESR1, ETFB, ETV1, EVA1B, EVI2A, EXOSC10, EYA1, EYA4, EZR, F10, F2R, F3, FAH, FAM107B, FAM110B, FAM13C, FAM171B, FAM177A1, FAM180B, FAM181B, FAM184A, FAM20A, FAM3C, FAM43A, FAM50A, FAM89B, FAP, FAT4, FAU, FAXDC2, FBLIM1, FBLN1, FBLN2, FBLN5, FBN1, FBXL3, FBXO2, FBXO32, FBXW5, FCGRT, FDFT1, FEZ1, FGF1, FGF10, FGF7, FGFBP2, FGFR1, FGFRL1, FGL2, FHL1, FHL2, FIBIN, FIBP, FILIP1L, FIP1L1, FKBP10, FKBP1A, FKBP9, FLNA, FLRT2, FMO2, FMO3, FMOD, FN1, FNBP4, FNDC1, FNIP1, FOS, FOSB, FOXC1, FOXC2, FOXD1, FOXD2, FOXF1, FOXF2, FOXN3, FOXO3, FOXP1, FOXS1, FREM1, FRMD4A, FRMD4B, FRMD6, FRZB, FSCN1, FST, FSTL1, FSTL3, FUOM, FXYD1, FXYD5, FXYD6, FYN, FZD2, FZD3, FZD4, FZD7, G0S2, GAB1, GABARAPL1, GABARAPL2, GADD45A, GADD45B, GADD45G, GALNT1, GALNT15, GALNT16, GAPDH, GAS1, GAS2, GAS2L3, GAS6, GAS7, GASK1B, GATM, GBP2, GBP3, GCC2, GCHFR, GDF10, GDF11, GDF15, GEM, GET3, GFRA1, GGT5, GHR, GINM1, GJA1, GLI1, GLIPR1, GLIPR2, GLRX, GLUL, GMPR, GNA11, GNAS, GNG11, GNS, GOLIM4, GPC1, GPC3, GPC4, GPC6, GPD1, GPM6B, GPNMB, GPR176, GPRC5A, GPSM2, GPX1, GPX3, GPX4, GREB1L, GREM1, GRINA, GRN, GSN, GSTO1, GSTP1, GTF2F2, GTF2H5, GTF2I, GUCY1A1, GUCY1B1, GXYLT2, GYPC, H1-0, H2AJ, H2AZ1, H3-3B, H4C3, H6PD, HACD3, HACD4, HAPLN3, HAS2, HCFC1R1, HEBP2, HEG1, HES1, HEXA, HEXB, HEXIM1, HEY1, HEY2, HEYL, HHIP, HIC1, HIF3A, HIGD1A, HIPK3, HLA-B, HLA-C, HLA-DPA1, HLA-DRA, HLA-F, HMBOX1, HMCN2, HMGN1, HMGN2, HNMT, HNRNPA1, HNRNPU, HOMER3, HOOK1, HOXA13, HOXD10, HOXD11, HPF1, HPSE2, HRCT1, HS3ST3A1, HSD11B1, HSD17B14, HSD17B4, HSD3B7, HSP90AB1, HSPA1B, HSPB1, HSPB6, HSPB8, HSPG2, HTRA1, HTRA3, HYCC1, ICA1L, ICAM2, ID1, ID2, ID3, ID4, IDH1, IER2, IER3, IER5L, IFI16, IFI27, IFI44, IFI44L, IFI6, IFIT3, IFITM1, IFITM2, IFITM3, IFNGR1, IGF1, IGF2, IGFBP2, IGFBP3, IGFBP4, IGFBP5, IGFBP6, IGFBP7, IGSF21, IL11RA, IL15RA, IL16, IL17D, IL17RC, IL18, IL1R1, IL27RA, IL32, IL33, IL34, IL6ST, ILK, INAFM1, INHBA, INMT, INTS6, IRAK3, IREB2, IRF1, IRF2, IRF2BP2, IRF2BPL, IRS1, IRX3, ISCU, ISL1, ISL2, ISLR, ISM1, ISYNA1, ITGA1, ITGA10, ITGA5, ITGA6, ITGA8, ITGAV, ITGB1, ITGB1BP1, ITGB4, ITGB5, ITGBL1, ITM2A, ITM2B, ITM2C, ITPRID2, ITPRIPL2, IVNS1ABP, JAG1, JAK1, JAM2, JAZF1, JCAD, JMJD1C, JTB, JUN, JUNB, JUND, JUP, KANK2, KANK4, KAZALD1, KCNE4, KCNK15, KCNMA1, KCNN4, KCNT2, KCTD12, KCTD3, KCTD9, KDELR3, KDM4B, KDSR, KERA, KHDRBS3, KIAA0930, KIAA1671, KIF5C, KITLG, KLF2, KLF4, KLF5, KLF6, KLF9, KLHL7, KLK1, KLK4, KMT2A, KMT2E, KPNA3, KREMEN1, KRT10, KRT7, KXD1, L1TD1, LAMA2, LAMA4, LAMB1, LAMB2, LAMC1, LAMP1, LAPTM4A, LARP1, LARP6, LAYN, LDAF1, LDB2, LDHA, LEPR, LGALS1, LGALS3, LGALS3BP, LGI4, LGMN, LHFPL2, LHFPL6, LIFR, LIMA1, LIMCH1, LIMD1, LMAN2, LMCD1, LMNA, LMO2, LMO3, LMO4, LMO7, LMOD1, LOX, LOXL1, LPAR1, LPCAT2, LPP, LRP1, LRP12, LRP6, LRRC15, LRRC17, LRRC32, LRRC58, LRRC8D, LRRFIP1, LRRN3, LRRN4CL, LSM7, LSP1, LTBP1, LTBP2, LTBP3, LTBP4, LUM, LXN, LY6E, LYST, LZTS1, MAB21L1, MAF, MAFB, MAGED1, MAGED2, MALSU1, MAMDC2, MAML2, MAN1A1, MAN1C1, MAP1A, MAP1B, MAP2K2, MAP3K5, MAPK10, MAPK14, MAPK3, MARCKS, MARCKSL1, MARVELD1, MASP1, MATN2, MBNL2, MBP, MCOLN3, MCUB, MDFIC, MDK, MEDAG, MEF2C, MEGF6, MEOX1, MEOX2, MET, METRNL, MFAP2, MFAP4, MFAP5, MFGE8, MGARP, MGLL, MGP, MGST1, MGST3, MIA, MICOS10, MICOS13, MIER1, MIS18BP1, MITF, MKLN1, MKX, MLPH, MME, MMP14, MMP2, MMP23B, MN1, MOK, MORF4L1, MORF4L2, MPC2, MPHOSPH8, MPRIP, MPZL1, MRAS, MRC2, MRGPRF, MRPL11, MRPL14, MRPL40, MRPL51, MRPS6, MSI2, MSRB3, MSX1, MT-ATP6, MT-CO1, MT-CO2, MT-CO3, MT-CYB, MT-ND1, MT-ND2, MT-ND3, MT-ND4, MT-ND4L, MT-ND5, MT1E, MT1M, MT1X, MT2A, MTLN, MTSS1, MTUS1, MXRA5, MXRA7, MXRA8, MYADM, MYBL1, MYBPC1, MYCBP2, MYDGF, MYH11, MYH9, MYL12A, MYL12B, MYL6, MYL9, MYLIP, MYLK, MYO1D, MYOC, MYOF, N4BP2L2, NANS, NAP1L1, NAV1, NAV3, NBL1, NCALD, NCAM1, NCK1, NCOA1, NCOA7, NDFIP1, NDN, NDP, NDRG1, NDRG2, NDUFA2, NDUFAF8, NDUFB1, NDUFB2, NDUFB6, NDUFB8, NDUFS3, NDUFS4, NDUFV2, NEBL, NEDD8, NEDD9, NEFL, NEFM, NEGR1, NES, NEU1, NEURL1B, NEXN, NFE2L1, NFE2L2, NFIA, NFIB, NFIC, NFIL3, NFIX, NFYB, NGEF, NGFR, NHERF2, NIBAN1, NICOL1, NID1, NINJ1, NIPBL, NIT2, NMB, NME1, NMRK1, NNMT, NOP10, NOP53, NOTCH2, NOTCH3, NOVA1, NOX4, NPC2, NPM1, NPNT, NPR1, NPR3, NPTN, NPY2R, NQO1, NR1H3, NR2F2, NR3C1, NR4A1, NR4A2, NRBP1, NREP, NRG2, NRIP1, NRP1, NRP2, NSD3, NTAN1, NTM, NTN4, NTRK2, NTRK3, NUCB2, NUCKS1, NUDT4, NUDT5, NUPR1, OAF, OCIAD2, ODAD3, ODF2L, OGFRL1, OGN, OLFM4, OLFML1, OLFML2A, OLFML2B, OLFML3, OMD, OPTN, OSBPL9, OSR1, OSR2, OST4, OSTN, P2RY14, P3H3, P4HA2, P4HA3, PAK3, PALM, PALM3, PALMD, PAM, PAMR1, PAPLN, PAPPA, PAPPA2, PAPSS2, PARD3, PARK7, PARVB, PAWR, PBDC1, PBX1, PCDH10, PCDH17, PCDH18, PCDH7, PCDH8, PCDH9, PCLO, PCM1, PCOLCE2, PCSK1, PCSK5, PCYOX1, PDCD4, PDE4D, PDE4DIP, PDE5A, PDGFC, PDGFD, PDGFRA, PDGFRB, PDGFRL, PDIA3, PDK4, PDLIM1, PDLIM2, PDLIM3, PDLIM4, PDLIM7, PDPN, PDS5B, PDZRN3, PEAK1, PEAR1, PEMT, PENK, PERP, PFN1, PGF, PGM1, PGM2L1, PGR, PGRMC1, PHACTR2, PHF3, PHGDH, PHIP, PHLDA1, PHLDA2, PHLDA3, PHLDB1, PHLDB2, PHPT1, PHYH, PHYHD1, PI16, PID1, PIEZO2, PIK3R1, PIK3R3, PJA1, PKDCC, PKIG, PKM, PLA1A, PLA2G2A, PLA2G5, PLA2G7, PLAAT3, PLAAT4, PLAC9, PLAG1, PLAGL1, PLAU, PLBD1, PLCD3, PLEC, PLEKHA1, PLEKHA4, PLEKHA5, PLEKHA6, PLEKHB1, PLEKHF1, PLEKHH2, PLEKHH3, PLIN2, PLK2, PLOD1, PLOD2, PLP1, PLP2, PLPP1, PLPP3, PLS3, PLSCR1, PLSCR4, PLTP, PLXDC1, PLXDC2, PLXNC1, PLXND1, PMAIP1, PMEPA1, PMP22, PNRC1, PODN, PODNL1, POGLUT3, POLE3, POLE4, POLR2L, POMP, PPARG, PPDPF, PPDPFL, PPFIBP1, PPIB, PPIC, PPIG, PPL, PPM1L, PPP1CB, PPP1R10, PPP1R14A, PPP1R14B, PPP1R15A, PPP1R2, PPP1R3B, PPP1R3C, PPP1R7, PPP2R3A, PPP3CA, PPP4C, PPT1, PRDX1, PRDX4, PRDX6, PRELID1, PRELP, PRG4, PRICKLE1, PRKAR1A, PRKCA, PRKG1, PRLR, PRNP, PROCR, PROS1, PROX1, PRPF31, PRPF6, PRPF8, PRR16, PRR5, PRRC2B, PRRC2C, PRRT2, PRRX1, PRRX2, PRSS12, PRSS23, PRUNE2, PRXL2A, PSAT1, PSIP1, PSMA1, PSMA4, PSMB3, PSMB4, PSMD13, PSMD8, PSME2, PSMG2, PSTPIP1, PTBP3, PTCH1, PTCH2, PTCHD1, PTGDS, PTGER2, PTGER3, PTGES, PTGFR, PTGFRN, PTGIR, PTGIS, PTHLH, PTMA, PTMS, PTN, PTP4A2, PTPN12, PTPN13, PTPRA, PTPRF, PTPRG, PTPRS, PTTG1IP, PXDC1, PXK, PYCARD, QKI, QSOX1, RAB11A, RAB23, RAB31, RAB32, RAB34, RAB3IL1, RAB8B, RAB9A, RABAC1, RAD21, RAD50, RAI2, RALBP1, RALGAPA2, RAMP1, RAMP2, RANBP3L, RAP2B, RARRES1, RARRES2, RASD1, RASL12, RASSF2, RASSF4, RASSF8, RBMS1, RBMS3, RBP4, RBPJ, RBPMS, RCBTB2, RCN1, RCN3, RECK, REEP5, RELL1, RERE, RETREG1, REV3L, REX1BD, REXO2, RFLNA, RFTN1, RGCC, RGMA, RGN, RGS2, RGS22, RGS3, RGS5, RGS6, RHEB, RHOA, RHOB, RHOBTB3, RHOC, RHOJ, RHOQ, RHOU, RIC3, RIF1, RILPL2, RIMS4, RIOK3, RNASE4, RNASEH2C, RNASET2, RND3, RNF112, RNF115, RNF152, RNF157, RNF175, RNF181, RNF19A, RNF24, RNF38, RNF7, RNH1, RNMT, ROBO1, ROBO3, ROCK1, ROMO1, RORA, RPAIN, RPL10A, RPL11, RPL13, RPL13A, RPL14, RPL18, RPL21, RPL22L1, RPL23A, RPL24, RPL28, RPL3, RPL34, RPL35A, RPL39, RPL41, RPL5, RPLP0, RPN2, RPRM, RPS10, RPS12, RPS14, RPS15A, RPS16, RPS17, RPS18, RPS19, RPS21, RPS23, RPS24, RPS27, RPS27A, RPS27L, RPS3, RPS3A, RPS4X, RPS7, RPS8, RRAD, RRAS, RRBP1, RSPO1, RSRC2, RTKN, RTL8C, RUNX1, RUNX1T1, RUNX2, RWDD1, RXRG, RYBP, S100A10, S100A11, S100A13, S100A16, S100A4, S100A6, S100B, S1PR3, SAA1, SAMHD1, SASH1, SAT1, SAV1, SBSPON, SCARA3, SCARA5, SCARB2, SCARF2, SCCPDH, SCD5, SCG2, SCN1B, SCN7A, SCPEP1, SCRG1, SCRN2, SCUBE2, SCUBE3, SCX, SDC2, SDC4, SDCBP, SEC11A, SEC11C, SEC61B, SEC61G, SEC62, SELENBP1, SELENOH, SELENOM, SELENOP, SEMA3B, SEMA3C, SEMA3D, SEMA6A, SEMA6D, SERF2, SERINC1, SERINC3, SERINC5, SERP1, SERPINE1, SERPINE2, SERPINF1, SERPING1, SERPINH1, SESN3, SESTD1, SETBP1, SETD3, SF3B1, SF3B6, SFPQ, SFRP1, SFRP2, SFRP4, SFRP5, SGCA, SGCD, SGCE, SGK1, SGMS1, SGMS2, SH3BGRL3, SH3BP5, SH3D19, SH3GLB2, SH3KBP1, SH3PXD2A, SHISA3, SHOX2, SIM1, SIPA1L1, SIPA1L2, SIRAL2, SIRPA, SIX1, SKIL, SLC12A2, SLC16A7, SLC22A3, SLC25A1, SLC25A36, SLC25A37, SLC29A1, SLC2A1, SLC2A3, SLC39A14, SLC40A1, SLC44A1, SLC5A3, SLC7A2, SLC9A9, SLCO1C1, SLF2, SLFN5, SLIT2, SLIT3, SLITRK4, SLITRK5, SLPI, SMAD5, SMARCA5, SMARCD3, SMCHD1, SMIM14, SMIM3, SMOC1, SMOC2, SMOX, SMYD4, SNAI1, SNCG, SNED1, SNRPG, SNTB2, SNX2, SNX3, SNX5, SNX9, SOBP, SOCS1, SOCS2, SOCS3, SOD2, SOD3, SON, SORBS1, SORBS2, SOX5, SOX6, SOX8, SOX9, SPARC, SPARCL1, SPATA6, SPATS2L, SPCS3, SPECC1, SPHK1, SPOCK1, SPOCK3, SPON2, SPRY1, SPRY2, SPRY4, SPTAN1, SPTBN1, SPTLC2, SQOR, SQSTM1, SRD5A2, SREBF1, SREBF2, SRM, SRP14, SRPX, SRRM1, SRRM2, SRSF5, SRSF7, SSC5D, SSPN, SSR2, SSR3, SSU72, ST13, ST3GAL1, ST3GAL4, ST3GAL5, ST8SIA4, STARD10, STARD13, STAT3, STEAP1, STIM2, STMN1, STOM, STXBP6, SUB1, SULF1, SULF2, SULT1A1, SUN2, SUSD2, SUSD6, SVEP1, SVIL, SYDE2, SYF2, SYNE1, SYNE2, SYNPO, SYNPO2, SYT11, TACC1, TADA3, TAF7, TAGLN, TAGLN2, TANK, TAX1BP3, TBC1D16, TBCB, TBL1XR1, TBX3, TBX5, TCEA2, TCEAL2, TCEAL9, TCF25, TCF4, TCF7L1, TCF7L2, TEAD1, TENM2, TENT5A, TES, TET1, TFF3, TFPI, TGFB1, TGFB2, TGFBI, TGFBR3, TGM2, THAP12, THBD, THBS1, THBS2, THBS4, THRA, THUMPD1, THY1, TIAM1, TIMMDC1, TIMP1, TIMP2, TIMP3, TINAGL1, TIPARP, TJP1, TLE1, TLE2, TLE4, TLE5, TLN1, TLN2, TM4SF1, TMBIM4, TMC3, TMC5, TMED10, TMED9, TMEM100, TMEM119, TMEM140, TMEM150C, TMEM165, TMEM176A, TMEM176B, TMEM204, TMEM205, TMEM208, TMEM219, TMEM237, TMEM256, TMEM258, TMEM37, TMEM43, TMEM45A, TMEM47, TMEM50A, TMEM59, TMEM91, TMOD1, TMOD2, TMOD3, TMSB10, TMSB4X, TMT1A, TMX4, TNC, TNFAIP2, TNFAIP6, TNFAIP8, TNFRSF12A, TNFRSF19, TNFRSF1B, TNFSF10, TNIK, TNNC1, TNNT3, TNRC6A, TNRC6B, TNRC6C, TNS1, TNS2, TNXB, TOB1, TOX2, TPD52, TPD52L1, TPM1, TPM2, TPM4, TPPP3, TPR, TPST1, TRA2B, TRADD, TRAPPC1, TRHDE, TRIB2, TRIM56, TRIOBP, TRIP10, TRIP6, TRIQK, TRPS1, TSC22D1, TSC22D3, TSHZ2, TSHZ3, TSPAN14, TSPAN4, TSPAN8, TSPO, TSPYL2, TTC33, TTC39C, TUBA1A, TUBA1C, TUBB, TUBB2A, TWIST1, TWIST2, TXN, TXNDC16, TXNDC17, TXNIP, TYMP, UACA, UAP1, UBA52, UBC, UBE2E1, UBE2E2, UBE2H, UBE2L6, UBL3, UBL5, UCHL1, UGDH, UGP2, UPP1, UQCRH, USP47, USP53, USP54, UTRN, VAMP5, VASN, VAT1, VCAM1, VCAN, VCL, VEGFA, VEGFB, VGLL3, VGLL4, VILL, VIM, VIPR1, VIT, VKORC1, VMP1, VOPP1, VPS13D, VPS35L, VPS4B, VWA1, VXN, WASF2, WASF3, WASHC3, WASL, WFDC1, WFDC2, WNK1, WNT6, WSB1, WWTR1, XG, YBX3, YIF1A, YIPF2, YWHAB, YWHAH, YWHAQ, YY1, ZBED3, ZBTB20, ZBTB7A, ZC3H13, ZCCHC24, ZDHHC2, ZDHHC9, ZEB1, ZEB2, ZFHX3, ZFHX4, ZFP36, ZFP36L1, ZFP36L2, ZFR, ZFYVE21, ZNF106, ZNF280D, ZNF358, ZNF37A, ZNF503, ZNF511, ZNF521, ZNF704

Column: 41467_2022_31950_MOESM11_ESM.csv--cluster
Caption: the fibroblast dataset from 9 different studies including heart12, skeletal muscle13, colon14, liver15, kidney16, skin17,1**8**  Supplementary Dataset 8
Genes (5): C2, C3, C4A, C5, C6
